Paper: PMC12795076
Source: Rummagene, which extracts columns of genes from supplementary tables. Genes are given as human symbols even where the study used another organism, and not in the table's order.

Column: medi-105-e47114.nxml-Table_1-CRISPR_target
Genes (29): AR BCL2 APC FLT3 EGFR TP53 TERT CEBPA ALK MITF RAD51 PTEN CTNNB1 MGMT SMAD4 ERBB2 NKX3-1 TGFBR2 CCND1 KRAS SOX2 PIK3CA MYCN FOXA1 HIF1A MYC BRAF CDKN2A BRCA1
